Paper: PMC12753640
Gene lists read by software from the paper's tables and supplementary files (Rummagene). Names were converted to human gene symbols, whatever the organism studied; row order is not kept.

Column: 41598_2025_Article_29722.nxml-Table_1-Gene_symbol
Genes (8): TIMP1, CAV1, GAPDH, ILK, ACTA2, VTN, COL1A1, TGFBR1

Column: 41598_2025_Article_29722.nxml-Table_2-Gene
Genes (19): CDK5, TGFBI, TTLL12, BAG3, PML, SNRPG, SRRT, FAM114A2, HSPA14, PPM1G, TXNRD1, SUPT6H, EIF2B1, COX5A, ZFP36L1, NELFB, BAZ1B, NCBP1, RGS10
